Gene lists read by software from the paper's tables and supplementary files (Rummagene). Names were converted to human gene symbols, whatever the organism studied; row order is not kept.

Genes (281): AATF ADAR AKAP8 AKAP8L ALYREF API5 AQR BCLAF1 BDP1 BLTP2 BMS1 BRIX1 BYSL CCAR2 CCDC137 CCDC59 CEBPZ CELF1 CELF2 CHERP CHTOP CIRBP CPSF4 CSTF2 CSTF2T DAZAP1 DCAF13 DDX17 DDX18 DDX21 DDX24 DDX27 DDX39B DDX5 DDX50 DDX52 DDX54 DHX15 DHX30 DHX8 DHX9 DKC1 DNTTIP2 EBNA1BP2 EIF4H ELAVL1 ELAVL3 EWSR1 FBL FTSJ3 FUBP1 FUBP3 FUS FYTTD1 GNL2 GNL3 GRSF1 GTPBP4 H1-2 H1-4 H1-5 HNRNPA0 HNRNPA1 HNRNPA2B1 HNRNPA3 HNRNPAB HNRNPC HNRNPCL1 HNRNPD HNRNPDL HNRNPF HNRNPH1 HNRNPH2 HNRNPH3 HNRNPK HNRNPL HNRNPLL HNRNPM HNRNPR HNRNPU HNRNPUL1 HNRNPUL2 HOOK1 IGF2BP1 IGF2BP3 ILF2 ILF3 ISG20L2 KDM5A KHDRBS1 KHSRP KRR1 LIN28B MATR3 MBNL1 METTL16 MFAP1 MKI67 MPHOSPH10 MSI2 MYBBP1A NECTIN3 NGDN NHP2 NOC3L NOL10 NOL11 NOLC1 NONO NOP14 NOP16 NOP53 NOP56 NOP58 NPM1 NR5A1 NSUN2 NSUN5 NUCLEOLIN PA2G4 PABPN1 PCBP1 PCBP2 PDCD11 PES1 PHF5A PNN POLDIP3 POLR2A POLR2B PPAN PPIE PPIG PPIL4 PPP1R10 PRKDC PRP4K PRPF38A PRPF8 PRR3 PSPC1 PTBP1 PTBP2 PTBP3 PTPN18 PUF60 PUM3 PWP2 QKI RALY RAMAC RAVER1 RBBP6 RBFOX2 RBM10 RBM12B RBM14 RBM15 RBM15B RBM19 RBM20 RBM22 RBM27 RBM28 RBM3 RBM34 RBM38 RBM39 RBM42 RBM45 RBM47 RBM4B RBM5 RBM6 RBM7 RBMX RBMXL1 RNPS1 RPL13 RPL14 RPL15 RPL18 RPL22 RPL23A RPL29 RPL3 RPL31 RPL4 RPL5 RPL6 RPL7 RPL7A RPL7L1 RPL8 RPRD1B RPS16 RPS2 RPS6 RPS8 RRP12 RRP1B RRP36 RRP8 RRS1 RSL1D1 SAFB SAFB2 SARNP SCAF11 SF1 SF3A3 SF3B1 SF3B4 SFPQ SLTM SNRPD1 SNRPD2 SNRPD3 SNRPF SNRPG SON SPEN SPOUT1 SRBD1 SRRM1 SRRM2 SRRT SRSF1 SRSF10 SRSF2 SRSF3 SRSF4 SRSF5 SRSF6 SRSF7 SRSF9 SSB STRBP SUGP1 SUGP2 SUPT5H SUPT6H SURF6 SYNCRIP SYNE1 SYNE2 TAF12 TAF15 TARDBP THRAP3 TIA1 TIAL1 TRA2A TRA2B U2AF1 U2AF2 U2SURP URB1 USP42 UTP14A UTP15 UTP20 WDR33 WDR46 WDR75 XRCC5 XRCC6 XRN2 YBX1 YBX3 YLPM1 YTHDC1 ZC3H11A ZC3H14 ZC3H18 ZC3H4 ZC3H8 ZCCHC8 ZFR ZNF326 ZNF638
Column: 41467_2024_46731_MOESM3_ESM.xlsx-ST1-Gene

Genes (148): AATF AIMP2 ANAPC1 AQR ATP2A2 BAZ1B BRIX1 BUD31 BYSL CCDC137 CHCHD1 CHD7 CTCF CUX1 DCAF13 DDX18 DDX21 DDX24 DDX42 DDX55 DDX56 DIDO1 DNTTIP2 DUSP11 EBNA1BP2 EMG1 ESF1 EXOSC10 EXOSC3 FBL FTSJ3 GAR1 GNL3 GTPBP4 H1-2 H1-5 H2AC6 H2BC11 H2BC21 H4C9 HMGN4 HNRNPD HNRNPDL IMP3 IMP4 IWS1 KIF22 KIN LTV1 LYAR MACROH2A1 MAK16 MDN1 MGA MKI67 MRPL15 MRPL16 MRPL23 MRPS21 MTREX NAT10 NOC3L NOL6 NOP14 NOP2 NOP53 NOP56 NOP58 NPM1 NUCLEOLIN NVL PARN PBRM1 PDCD11 PES1 PHB2 PHF10 PPAN-P2RY11 PSIP1 RBM26 RBM28 RBM34 RBM42 REXO4 RPF2 RPL10 RPL10A RPL11 RPL12 RPL13 RPL13A RPL14 RPL15 RPL17 RPL18 RPL18A RPL21 RPL22 RPL23 RPL24 RPL26 RPL29 RPL3 RPL31 RPL32 RPL34 RPL4 RPL7 RPL7A RPL8 RPS11 RPS13 RPS16 RPS18 RPS19 RPS19BP1 RPS20 RPS23 RPS24 RPS25 RPS29 RPS3 RPS5 RPS8 RPS9 RRP12 RRP15 RRP1B RRP8 RRS1 RSL24D1 SLC25A21 SMARCD2 SNRPD2 SPOUT1 SUPT16H SURF6 TBL2 TCERG1 TMA16 TOE1 TOP1 TOP2A TRMT10C TSR1 UTP14A WDR3 XAB2
Column: 41467_2024_46731_MOESM5_ESM.xlsx-Sheet1-RNA_K_vs_RNA_Li_up

Genes (83): ABL1 ACAT1 ACTB ADD2 AGK ARPC4 ATP6V1G1 BCR CAPZA1 CCT6A CDC42SE2 CHAF1B CLSPN CLTA COMT COX5B DBN1 DDRGK1 DDX19A DYNLRB2 EDC4 EFHD2 EIF3A EIF3B EIF3C EIF3D EIF3E EIF3I EIF3L ERAL1 FIP1L1 GOLGA3 GTPBP1 HEXIM1 HSPA1B HSPA8 HTATSF1 INPPL1 INTS13 KIF11 KIF5B LIMA1 LONP1 LSR METAP1 MLF2 MPRIP MYO18A NCAPG NDC1 NDUFS6 OXA1L PCNT PDCD2 PLEC POLR2C POLR2I PPP1R18 PPP1R9B PRDX6 PRKAR1A PRKAR2B PTPRC RHOA RMDN3 RNF113A RPS21 SACK1A SCAMP3 SERPINH1 SNAP29 SPECC1 SPTA1 TMOD1 TMPO TOMM6 TPM3 TPRN TUBA1C TUBB6 UNC45A XPR1 ZNRD2
Column: 41467_2024_46731_MOESM5_ESM.xlsx-Sheet1-RNA_K_vs_RNA_Li_down

Genes (230): AATF ABL1 ACAT1 ACTB ADD2 AGK AIMP2 ANAPC1 AQR ARPC4 ATP2A2 ATP6V1G1 BAZ1B BCR BRIX1 BUD31 BYSL CAPZA1 CCDC137 CCT6A CDC42SE2 CHAF1B CHCHD1 CHD7 CLSPN CLTA COMT COX5B CTCF CUX1 DBN1 DCAF13 DDRGK1 DDX18 DDX19A DDX21 DDX24 DDX42 DDX55 DDX56 DIDO1 DNTTIP2 DUSP11 DYNLRB2 EBNA1BP2 EDC4 EFHD2 EIF3A EIF3B EIF3C EIF3D EIF3E EIF3I EIF3L EMG1 ERAL1 ESF1 EXOSC10 EXOSC3 FBL FIP1L1 FTSJ3 GAR1 GNL3 GOLGA3 GTPBP1 GTPBP4 H1-2 H1-5 H2AC6 H2BC11 H2BC21 H4C9 HEXIM1 HMGN4 HNRNPD HNRNPDL HSPA1B HSPA8 HTATSF1 IMP3 IMP4 INPPL1 INTS13 IWS1 KIF11 KIF22 KIF5B KIN LIMA1 LONP1 LSR LTV1 LYAR MACROH2A1 MAK16 MDN1 METAP1 MGA MKI67 MLF2 MPRIP MRPL15 MRPL16 MRPL23 MRPS21 MTREX MYO18A NAT10 NCAPG NDC1 NDUFS6 NOC3L NOL6 NOP14 NOP2 NOP53 NOP56 NOP58 NPM1 NUCLEOLIN NVL OXA1L PARN PBRM1 PCNT PDCD11 PDCD2 PES1 PHB2 PHF10 PLEC POLR2C POLR2I PPP1R18 PPP1R9B PRDX6 PRKAR1A PRKAR2B PSIP1 PTPRC RBM26 RBM28 RBM34 RBM42 REXO4 RHOA RMDN3 RNF113A RPF2 RPL10 RPL10A RPL11 RPL12 RPL13 RPL13A RPL14 RPL15 RPL17 RPL18 RPL18A RPL21 RPL22 RPL23 RPL24 RPL26 RPL29 RPL3 RPL31 RPL32 RPL34 RPL4 RPL7 RPL7A RPL8 RPS11 RPS13 RPS16 RPS18 RPS19 RPS19BP1 RPS20 RPS21 RPS23 RPS24 RPS25 RPS29 RPS3 RPS5 RPS8 RPS9 RRP12 RRP15 RRP1B RRP8 RRS1 RSL24D1 SACK1A SCAMP3 SERPINH1 SLC25A21 SMARCD2 SNAP29 SNRPD2 SPECC1 SPOUT1 SPTA1 SUPT16H SURF6 TBL2 TCERG1 TMA16 TMOD1 TMPO TOE1 TOMM6 TOP1 TOP2A TPM3 TPRN TRMT10C TSR1 TUBA1C TUBB6 UNC45A UTP14A WDR3 XAB2 XPR1 ZNRD2
Column: 41467_2024_46731_MOESM8_ESM.xlsx-Sheet1-Gene

Genes (151): AATF ABL1 ACTB AQR ARPC4 ATP6V1G1 BAZ1B BRIX1 BYSL CCDC137 CCT6A CDC42SE2 CHCHD1 CHD7 CTCF DCAF13 DDX18 DDX19A DDX21 DDX24 DDX42 DDX55 DDX56 DNTTIP2 DUSP11 EBNA1BP2 EDC4 EIF3A EIF3B EIF3C EIF3D EIF3E EIF3I EIF3L EMG1 ESF1 EXOSC10 EXOSC3 FBL FTSJ3 GAR1 GNL3 GTPBP4 H1-2 H1-5 H2AC6 H2BC21 H4C9 HNRNPD HNRNPDL HSPA1B HSPA8 IMP3 IMP4 KIN LONP1 LYAR MACROH2A1 MAK16 MDN1 METAP1 MKI67 MRPL23 MTREX NAT10 NOC3L NOL6 NOP14 NOP2 NOP53 NOP56 NOP58 NPM1 NUCLEOLIN NVL PARN PCNT PDCD11 PES1 PHB2 PLEC PPP1R18 PRDX6 RBM26 RBM28 RBM34 RBM42 REXO4 RHOA RPF2 RPL10 RPL10A RPL11 RPL12 RPL13 RPL13A RPL14 RPL15 RPL17 RPL18 RPL18A RPL21 RPL22 RPL23 RPL24 RPL26 RPL29 RPL3 RPL31 RPL32 RPL34 RPL4 RPL7 RPL7A RPL8 RPS11 RPS13 RPS16 RPS18 RPS19 RPS19BP1 RPS23 RPS24 RPS25 RPS3 RPS5 RPS8 RPS9 RRP12 RRP15 RRP1B RRP8 RRS1 RSL24D1 SERPINH1 SMARCD2 SNRPD2 SPOUT1 SUPT16H SURF6 TCERG1 TMA16 TOE1 TOP1 TOP2A TSR1 TUBA1C TUBB6 UTP14A WDR3 XAB2
Column: 41467_2024_46731_MOESM9_ESM.xlsx-Sheet1-Gene

Paper: PMC10959947
